Paper: PMC7507446
Source: Rummagene, which extracts columns of genes from supplementary tables. Genes are given as human symbols even where the study used another organism, and not in the table's order.

Column: CPR-53-e12883-s007.doc-0-Gene
Caption: differentially regulated more than 2‐fold, with 9 genes up‐regulated, while 13 were down‐regulated (Table **S2**)  Table S2  Click here for additional data file
Genes (23): SEMA6A, FN1, CXCL10, SFRP1, LIFR, FNDC1, KRT15, SCARA5, H1-6, MAMDC2, BTNL9, PLAC9, MMP11, INHBA, ACVRL1, SFRP2, EFEMP1, ISG15, CXCL9, DLK1, LAMP5, VCAN, ECRG4
